Paper: PMC12217146
Source: Rummagene, which extracts columns of genes from supplementary tables. Genes are given as human symbols even where the study used another organism, and not in the table's order.

Column: 41698_2025_983_MOESM2_ESM.xlsx-3_SA_Input-Protein_sample; 41698_2025_983_MOESM2_ESM.xlsx-5_G_values-Protein
Genes (82): CCL4, CXCL1, TEK, CCL23, LAG3, CD40, CXCL9, HMOX1, IL18, VEGFA, CRTAM, LAMP3, NCR1, CCL3, ADA, CD274, ADGRG1, CCL2, CD5, IFNG, IL4, CD40LG, CXCL10, CD83, CD27, CA9, IL2, PTN, CD244, CCL19, CD4, TNFRSF9, CCL13, TNF, IL10, CSF1, IL5, DCN, CXCL8, CCL7, ARG1, TNFRSF12A, EGF, IL7, IL15, CCL20, KLRD1, IL12RB1, ANGPT1, TNFSF14, TNFRSF4, GZMH, MMP7, CCL17, IL33, PDCD1, ICOSLG, IL6, CD70, CXCL13, CX3CL1, HGF, CXCL11, ANGPT2, GZMB, NOS3, PGF, PDCD1LG2, FASLG, CD28, TNFSF10, MMP12, KIR3DL1, IL13, CD8A, TNFSF12, FGF2, GZMA, CXCL5, TNFRSF21, CXCL12, CCL8

Column: 41698_2025_983_MOESM3_ESM.xlsx-4_G_values-Pateint_ID
Genes (89): MICA, LGALS1, EGF, CD4, CCL8, TNFRSF21, PDCD1, IL15, CCL17, IL4, GZMA, LAMP3, CD244, ICOSLG, TEK, CXCL1, IL12RB1, IL6, CD274, CD8A, LAG3, HGF, KLRD1, TNFRSF4, FASLG, CD27, ARG1, CXCL10, HMOX1, CD5, IFNG, VEGFA, GZMH, CCL2, CD40LG, CD83, NOS3, PDGFB, TNFSF12, IL5, TNF, ANGPT1, LGALS9, ANGPT2, CSF1, CD28, CCL4, CRTAM, PGF, KIR3DL1, CCL13, IL18, CD70, CXCL9, CCL7, IL7, FGF2, CASP8, CCL23, CXCL11, ADA, PDCD1LG2, CXCL12, MMP7, IL2, IL13, IL1A, CX3CL1, GZMB, CD40, TNFSF10, CCL3, IL10, TNFRSF12A, NCR1, TNFSF14, KDR, CCL20, CXCL8, CXCL5, DCN, MUC16, PTN, MMP12, TNFRSF9, CA9, IL33, CXCL13, CCL19

Column: 41698_2025_983_MOESM4_ESM.xlsx-4_G_values-Transcripts
Genes (74): KLRD1, TNFSF14, CCL17, CCL13, GZMH, IL18, TNFRSF12A, CD40LG, TEK, ANGPT1, CXCL12, KDR, TNFRSF4, CD4, GZMB, CD27, CXCL9, FASLG, CA9, GZMA, TNFRSF21, VEGFA, NOS3, CCL20, IL10, IL2, CASP8, CD70, PGF, ANGPT2, TNFSF10, PTN, CCL3, CD83, CX3CL1, PDGFB, HMOX1, CD8A, LGALS1, CXCL8, CXCL13, CXCL5, IL6, IL1A, IL15, IL33, CD274, CD40, CCL7, CXCL10, CCL4, IL5, PDCD1, CCL19, TGFB1, HGF, CXCL1, CSF1, IL4, FGF2, IFNG, TNF, CXCL11, IL13, IL7, MMP7, PDCD1LG2, CCL23, TNFRSF9, CCL8, CD28, EGF, CD5, LAG3
